Source: Rummagene, which extracts columns of genes from supplementary tables. Genes are given as human symbols even where the study used another organism, and not in the table's order.

Genes (21): BMAL1, BMAL2, CLOCK, CRY1, CRY2, CSNK1E, ESR1, ESR2, FKBP5, NPAS2, NR1D1, NR1D2, PER1, PER2, PER3, RORA, RORB, TEF, TIMELESS, VIP, VIPR2
Column: v1.xml-Table_2-Unnamed_0; v1.xml-Table_3-Unnamed_0; v1.xml-Table_4-Gene

Paper: PMC9250148
